Gene lists read by software from the paper's tables and supplementary files (Rummagene). Names were converted to human gene symbols, whatever the organism studied; row order is not kept.

Genes (6): BDNF, C1QTNF9, FGF21, FSTL1, GDF15, MIF
Column: fphys-11-00199.nxml--Names
Caption: of various cardioprotective factors, which exert protective effects in MI (Safdar et al., 2016) (**Table 1**)  Exercise-induced peptides mediate MIGDF15FSTL1IrisinFGF21IL-33NRGMIFBDNFCTRP9

Paper: PMC7076164
